Paper: PMC11306255
Gene lists read by software from the paper's tables and supplementary files (Rummagene). Names were converted to human gene symbols, whatever the organism studied; row order is not kept.

Column: 43856_2024_580_MOESM5_ESM.xlsx-Figure_1i-C; 43856_2024_580_MOESM5_ESM.xlsx-Figure_1j-C
Genes (7): C2, C3, C4A, C5, C6, C7, C9
